Source: Rummagene, which extracts columns of genes from supplementary tables. Genes are given as human symbols even where the study used another organism, and not in the table's order.

Genes (9): ACTB, CLDN5, CYBA, HDAC1, MACF1, PRKDC, SPHK1, TADA3, VEGFB
Column: 12987_2025_639_MOESM2_ESM.xlsx-Sheet1-Gene

Paper: PMC11967129
